Gene lists read by software from the paper's tables and supplementary files (Rummagene). Names were converted to human gene symbols, whatever the organism studied; row order is not kept.

Genes (8): C12orf57 C2 C3 C4A C5 C6 C7 C9
Column: mmc2.xlsx-PBS_cluster_markers-group_name; mmc1.pdf-3-Clusters
Caption: showed the highest gene scores in the C1 cluster (Figures 3B and 3C and **Table S3**)  Table S3. Gene scores of cell cluster marker genes from the control dataset, related to Figures 3A, 6A, and 6B

Paper: PMC10239704
